Paper: PMC9685115
Gene lists read by software from the paper's tables and supplementary files (Rummagene). Names were converted to human gene symbols, whatever the organism studied; row order is not kept.

Column: sj-xls-2-cix-10.1177_11769351221136081.xls-Oncogene_list-Oncogene_list
Caption: sj-xls-2-cix-10.1177_11769351221136081 – Supplemental material for A Random Forest Genomic Classifier for Tumor Agnostic Prediction of Response to Anti-PD1 Immunotherapy  Click here for additional data file
Genes (190): ABCB1, ABL1, ACACA, ACE, ACLY, ACOT4, ACP1, ACTA2, ADCY5, ADGRB2, AKT1, AKT2, AKT3, ALK, AOC1, APLP1, APOC1, AR, ARAF, ATM, ATXN1, AURKA, BRAF, BRCA1, BRCA2, BRIP1, CAND1, CAPN1, CAPNS1, CCL7, CCT3, CD300C, CD81, CDK4, CDK6, CDK8, CDK9, CENPA, CFH, CLTC, CNOT9, COL3A1, CR1, CR1L, CREBBP, CRY1, CSF1, CTCF, CTCFL, CTNNB1, CTSL, DDR2, DDX39B, DDX3X, DICER1, DIS3, DLX5, DNAJC6, DNM2, DNMT3A, DNMT3B, ECT2L, EEF1A1, EGFR, EHMT1, EIF4A2, ERBB2, ERBB3, ERBB4, ETS2, EZH2, FGF1, FGFR1, FGFR2, FGFR3, FGFR4, FGG, FKBP14, FKBP5, FLNA, FLT1, FLT3, FMNL3, FOXA1, FOXL2, FOXP1, GABPA, GGA2, GLI1, GNA11, GNAQ, GNAS, GRB2, GRM1, H3-3A, HDAC1, HDAC3, HES1, HNF1A, HRAS, IDH1, IDH2, IFIT1, IGF1R, IL13RA2, IL21R, IL7R, INPP4A, JAK1, JAK2, KDM4B, KDM5C, KIFC1, KIT, KLF4, KPNB1, KRAS, LDB1, MAP1B, MAP2K1, MAP2K4, MAP2K5, MAP3K1, MAPK1, MCF2, MDM4, MECOM, MED12, MEF2B, MET, MLST8, MPL, MTOR, MYC, MZF1, NCKAP1L, NCS1, NGFR, NKX2-1, NOTCH1, NRAS, NSD1, NTRK1, NTRK3, PDGFRA, PIK3CA, PIK3CB, PIK3CD, PIK3R2, PIM1, POTEE, PTBP2, PTP4A1, PTPN1, PTPN11, RAB30, RAB33B, RAB35, RAD54L, RBP4, RELA, RET, RHEB, RIT1, RORC, ROS1, RXRA, SERPINB3, SETBP1, SIRT3, SMC1A, SMO, SOS1, SPOP, SRC, STAT3, STIM1, TBL1XR1, TEAD2, TET2, TGFBI, TOPBP1, TOX, TRAF2, TRAP1, TRIM24, U2AF1, USP5, WRN, ZEB2
